Gene lists read by software from the paper's tables and supplementary files (Rummagene). Names were converted to human gene symbols, whatever the organism studied; row order is not kept.

Genes (7): EGFR, ERBB2, KEAP1, KIT, SMAD4, TP53, U2AF1
Column: fonc-15-1637973.nxml-Table_1-Gene_name

Paper: PMC12714600
